Gene lists read by software from the paper's tables and supplementary files (Rummagene). Names were converted to human gene symbols, whatever the organism studied; row order is not kept.

Genes (30): TGM2, TRIM23, CCT5, MSH6, RCC2, MCM3, FSTL1, EWSR1, OLA1, MTPN, ATP12A, RPLP2, MAPKAPK2, EPHA4, ANP32B, RPS2, XPO5, UGT2B11, XRCC6, API5, EIF3M, MARCHF5, GMPS, TKT, MAP3K6, PSMB2, YARS1, MCM4, RPS24, MAPRE1
Column: v1.xml-Table_1-GeneSymbol

Paper: PMC3812686
